Gene lists read by software from the paper's tables and supplementary files (Rummagene). Names were converted to human gene symbols, whatever the organism studied; row order is not kept.

Genes (10): BRSK2 CRIP2 CYLD FBLN5 HIPK3 LATS2 MTMR3 PDLIM2 TNIP2 TRAF3
Column: 12935_2025_Article_4101.nxml-Table_2-Target

Paper: PMC12866160
